Source: Rummagene, which extracts columns of genes from supplementary tables. Genes are given as human symbols even where the study used another organism, and not in the table's order.

Genes (152): ABCA5, ACIN1, ACTG1, ADAM2, ALYREF, ANXA1, ANXA2, ATP5F1A, ATP5F1B, BANF1, CALM3, CALML5, CALR, CAPZA2, CBX3, CFL1, CHMP4B, CIRBP, CLU, CTNNA3, DBI, DBT, DCD, DDX17, DDX53, DHX9, DSC1, DSG1, DSP, ELOC, ERH, ESRP1, FBL, GALNT8, GAPDH, GFAP, GLB1, GRN, H1-4, H1-5, H2AC14, H2AC6, H2AZ2, H2BC13, H2BC26, H3-3B, H4C1, HNRNPA0, HNRNPA1, HNRNPA2B1, HNRNPA3, HNRNPC, HNRNPD, HNRNPDL, HNRNPF, HNRNPH3, HNRNPK, HNRNPM, HNRNPR, HNRNPU, HSP90AB1, HSPA1B, HSPA5, HSPA6, HSPA8, HSPA9, HSPB1, HSPD1, IFI44L, IFITM2, IGLL5, ILF2, IMMT, JUP, KLHL22, LAP3, LGALS3, LGALS3BP, LMNA, LMNB1, MAP2, MATR3, MB21D2, MORC1, MX1, MYH10, MYH9, MYL12A, MYL6, MYL6B, NES, NPM1, NUCLEOLIN, PABPN1, PCMT1, PHB1, PML, PPIA, PPIB, PPM1B, PPP1R9A, PRDX3, PTBP1, PTCD3, RBMX, RFX7, RPL11, RPL12, RPL13, RPL18, RPL24, RPL31, RPL7A, RPL8, RPLP1, RPLP2, RPS14, RPS16, RPS18, RPS19, RPS20, RPS26, RPS4Y1, RPS8, RPSA, SAA1, SF3B2, SNRPD3, SNW1, SPECC1, SRP14, SRSF3, SRSF7, SRSF9, SSBP1, STAT1, STK38, SYCE1, SYNM, TPM1, TPM3, TPM4, TRIM21, TUBA1C, TUBB2B, TUBB4B, UBC, VIM, WFS1, YWHAE, ZNF326, ZNF827
Column: ppat.1011166.s002.xlsx-Result-Unnamed_1
Caption: liquid chromatography-tandem mass spectrometry (LC-MS/MS) analysis. RFX7 emerged as the top transcription factor candidate (**S1 Table**)  pUL97-interacting proteins identified by LC-MS/MS.(XLSX)  Click here for additional data file

Paper: PMC9942973
